Paper: PMC8073009
Gene lists read by software from the paper's tables and supplementary files (Rummagene). Names were converted to human gene symbols, whatever the organism studied; row order is not kept.

Column: MSB-17-e10302-s009.xlsx-2_List_RNA-seq_exp-Unnamed_1
Caption: to OD600 = 3 × 10−4 in the medium respective growth medium (see Dataset **EV4**)  Dataset EV4  Click here for additional data file
Genes (11): ACKR2, C2, C3, C4A, C5, C6, C7, C9, DIO2, DIO3, MAB21L3

Column: MSB-17-e10302-s006.xlsx-1_Barcode_cross-talk_E1-Unnamed_8; MSB-17-e10302-s006.xlsx-2_Barcode_cross-talk_E2-Unnamed_8
Caption: present in the sequenced pool at specific combinations of PCR indices (Datasets EV6 and **EV7**)  Dataset EV7  Click here for additional data file
Genes (7): C2, C3, C4A, C5, C6, C7, C9
